Paper: PMC6966526
Gene lists read by software from the paper's tables and supplementary files (Rummagene). Names were converted to human gene symbols, whatever the organism studied; row order is not kept.

Column: cancers-11-02018.nxml--Interleukin_s_Identified
Genes (8): IL1B IL18 IL15 IL6 IL11 IL17B IL17F IL2
